Paper: PMC7417632
Source: Rummagene, which extracts columns of genes from supplementary tables. Genes are given as human symbols even where the study used another organism, and not in the table's order.

Column: Table_2.DOC-0-GAPDH
Caption: mRNAs were provided by Invitrogen and the sequences are presented in Supplementary Tables S1, **S2**  Primers used to detect the expression of mRNAs in dorsal skin in NU/NU mice  Click here for additional data file
Genes (5): DKK1, TCF3, GAPDH, LEF1, LRP6
